Paper: PMC9574061
Gene lists read by software from the paper's tables and supplementary files (Rummagene). Names were converted to human gene symbols, whatever the organism studied; row order is not kept.

Column: Table3.xlsx-Sheet1-Symbol
Caption: Click here for additional data file
Genes (62): ATP5F1A ATP5F1B ATP5F1C ATP5F1D ATP5MC1 ATP5MC2 ATP5MC3 ATP5MF ATP5MG ATP5PB ATP5PF ATP5PO COX4I1 COX4I2 COX5A COX6A1 COX6A2 COX6B1 COX7A1 COX7A2 COX7B COX8A COXFA4 NDUFA1 NDUFA10 NDUFA11 NDUFA12 NDUFA13 NDUFA2 NDUFA3 NDUFA5 NDUFA6 NDUFA7 NDUFA8 NDUFAB1 NDUFB1 NDUFB10 NDUFB4 NDUFB5 NDUFB6 NDUFB8 NDUFB9 NDUFS1 NDUFS2 NDUFS3 NDUFS4 NDUFS6 NDUFS7 NDUFS8 NDUFV1 NDUFV2 SDHA SDHB SDHC SDHD UQCR10 UQCR11 UQCRB UQCRC1 UQCRC2 UQCRFS1 UQCRQ
